Paper: PMC7518393
Gene lists read by software from the paper's tables and supplementary files (Rummagene). Names were converted to human gene symbols, whatever the organism studied; row order is not kept.

Column: fvets-07-00615.nxml--Symbol
Caption: The top **5**  Upstream regulators in mesenteric adipose tissue and how they influence gene expressionB2MCCL11CCND1COL1α1CXCL2GADD45GBP2IDO1IL1AIRF1JUNBMMP1MYCNFκβIαPSMB8PSMB9RSAD2TAP1
Genes (7): B3GNT6, DNER, LY6G5B, MOXD1, PF4, SLC11A1, SORCS2

Column: fvets-07-00615.nxml--Genes
Caption: The top **5**  Upstream regulators in mesenteric adipose tissue and how they influence gene expressionB2MCCL11CCND1COL1α1CXCL2GADD45GBP2IDO1IL1AIRF1JUNBMMP1MYCNFκβIαPSMB8PSMB9RSAD2TAP1
Genes (16): B2M, CCL11, CCND1, CXCL2, GADD45A, GBP2, IDO1, IL1A, IRF1, JUNB, MMP1, MYC, PSMB8, PSMB9, RSAD2, TAP1

Column: Data_Sheet_2.xlsx-Intestine-SYMBOL
Caption: list of genes was uploaded into Ingenuity Pathway Analysis (IPA, Qiagen) for further analyses (**Supplementary Table 2**)  Click here for additional data file
Genes (19): ARL14EP, B3GNT6, CCL2, CHRNA10, FABP4, GSTO1, HSPB7, IL18, LHB, LLPH, LPL, MMP9, NLRP1, PLAT, RXFP3, SDSL, TMEM41B, TOMM5, WFDC5

Column: Data_Sheet_2.xlsx-Adipose-SYMBOL
Caption: list of genes was uploaded into Ingenuity Pathway Analysis (IPA, Qiagen) for further analyses (**Supplementary Table 2**)  Click here for additional data file
Genes (234): ABCA2, ABCB11, ACER3, ACOT11, ACTA1, ACTR6, ADAM33, ADD2, ADGRG7, ADH4, ADM, AEBP1, AFP, AICDA, ALAS1, ALDH1L1, ALDH8A1, ALPI, ANKRD1, ANKS4B, APOA4, APOB, ASIC5, ASZ1, ATP2B4, ATP2C2, B2M, BCAN, BCHE, BEND4, BHMT2, BPNT1, C1QTNF6, C2CD4A, C8A, CALB1, CCDC63, CCK, CCL11, CCL20, CCL8, CCND1, CD8A, CDH16, CELSR2, CHGB, CHRDL2, CHRNA9, CLCA4, COL1A1, COX7C, CPB2, CPNE6, CRABP1, CRELD2, CRISP3, CSPG4, CSRNP1, CXCL2, CYP4F2, DAPL1, DEFB1, DENND2D, DLX4, DNAH7, DNAJC22, DNER, DNPEP, DPEP1, DPEP3, DTHD1, DUSP1, DYNLT5, EGFLAM, EPHA4, F3, FABP7, FAM135B, FAM151A, FAT4, FCGR3A, FNDC7, FUT6, GADD45G, GALNT6, GBP2, GCAT, GLT1D1, GLT8D2, GPA33, GPRC5C, GPX6, GRHL2, HACL2, HAL, HAVCR1, HAX1, HDHD3, HEPACAM2, HHLA1, HIGD1A, HMBS, HMCN2, HSPA1A, IBSP, IDO1, IER2, IFIH1, IGF2BP3, IGFALS, IL1A, IL2, IL33R, ILDR1, IQSEC1, IRF1, IRF9, ITGB6, JUNB, KCNAB1, KCNIP1, KCNJ1, KHDRBS2, KIAA0408, KLK7, KLK8, KRT74, KRTAP12-2, KYNU, LAMB2, LEAP2, LPO, LRTM1, LY6G5B, MBD3L1, MEGF10, MEP1A, MFSD6, MFSD6L, MMP1, MOXD1, MRPS28, MTERF2, MYC, MYOC, NEFM, NFASC, NFKBIA, NKG7, NPY, NR1H4, NUGGC, NXPH1, OAS2, OR14J1, OR2T2, OR51F1, OR52E8, OR8H3, PACS1, PAPSS2, PF4, PGBD2, PI15, PLEK2, PLTP, PLXDC2, POLD4, POM121L2, PPA1, PPP2R3C, PRRT1, PRSS23, PRSS35, PSAT1, PSMB8, PSMB9, PSPH, PSTPIP2, PTGER2, PTPRT, RGMB, RLBP1, RNASE13, RORB, RSAD2, SACK1E, SCN3A, SCOC, SDC1, SDR9C7, SEMA3E, SERPINB2, SERPINF1, SLAMF6, SLAMF7, SLC11A1, SLC26A5, SLC35A3, SLC52A3, SLC5A12, SLC9A2, SNAI2, SORCS2, SPAG6, SPECC1, SPINK1, ST8SIA6, SULT1A1, SULT1E1, SULT2A1, TAP1, TAPBP, TAS2R3, TBR1, TEKT3, TEX15, TFRC, TIPARP, TM4SF20, TMCC1, TMEM41B, TMEM82, TNFRSF10D, TRIB1, TRIM40, TTYH2, TUBA1B, TUBB2B, UBA7, UGT8, XCL2, ZBP1, ZFP42
